Paper: PMC6692785
Source: Rummagene, which extracts columns of genes from supplementary tables. Genes are given as human symbols even where the study used another organism, and not in the table's order.

Column: 142285_2_supp_353743_ptp2hy.xlsx-IRF-Gene
Caption: Table S5
Genes (223): ACSL5, ADAM12, ADAM15, ADAR, ADORA3, AKIRIN1, ARF3, ARHGAP5, ARHGEF6, ARMCX6, ARPP21, ATP13A1, ATXN7L1, B2M, BATF2, BBX, BCL11A, BCOR, BHLHE22, BST2, BTAF1, CASK, CASP7, CASZ1, CBX4, CCDC6, CCND1, CCNT2, CD80, CDH3, CDIN1, CDK6, CHST1, CIITA, CNTFR, CPEB4, CREBZF, CXCL10, CXCR4, CYB5B, CYBB, DAPP1, DCLK1, DDX60, DGKA, DHX58, DIO2, DLL1, DNASE1L3, DTX3L, DUSP10, ECM2, EGFL6, EHD1, EIF4A2, ELOA2, EOMES, EREG, ESR1, ETV5, ETV6, EXT1, F3, FCGR2B, FCGR2C, FERRY3, FGF9, FLI1, FMR1, FUT8, GABARAP, GATA6, GJC1, GRIPAP1, GSDMD, HAPLN1, HIPK1, HLA-C, HLA-F, HMCN1, HOXB3, HOXB4, HPCAL1, HPSE2, HTR2C, IFI35, IFI44, IFIT2, IFNB1, IKZF2, IL18BP, IL22RA1, IRF2, IRF9, ISG15, ISL1, ITGB7, KCNIP3, KDM2A, KLHDC7A, KLHL13, KYNU, LGALS8, LGALS9, LGI1, LMO2, LSP1, LY86, LZTS2, MAML2, MAP3K11, MAPK10, MEIS2, MLLT3, MOV10, MS4A1, MSX1, MUSK, MYB, MYOG, NAALADL2, NCF1, NEDD4, NFATC1, NLGN2, NOD2, NPEPPS, NPR3, NRP1, NUB1, OSM, PARP12, PCDH7, PCDHGC3, PCGF5, PDGFRB, PHF23, PIGV, PIP4K2B, PITX2, PLEKHH2, PLXNC1, PRDM16, PRKACA, PRKD2, PRR7, PSMA3, PSMA5, PSMB10, PSMB8, PTGR3, PTK2, PTMA, PTPRO, PURA, PYM1, RAD51AP1, RAPGEF6, RARG, RBCK1, RBMS2, RELCH, RORB, RRBP1, RTN4, RTP4, RUNX1T1, SAT1, SELL, SEMA3A, SEMA6D, SH2B3, SIK3, SIX1, SLC11A2, SLC15A3, SLC2A5, SLC39A7, SLC40A1, SNX22, SOCS1, SREK1, ST3GAL4, STAG2, STAT6, STT3B, SYNE2, TAPBP, TAPBPL, TBL1XR1, TBX1, TCF15, TCF7L2, TCIRG1, TFDP2, THBS1, TIFA, TIMD4, TLK2, TLR7, TMBIM4, TMEM108, TMEM229B, TNFSF13B, TNFSF15, TOP1, TOR1AIP1, TRIM21, TWIST1, UBE2L6, UBR5, UPF2, USF1, WDR82, ZBP1, ZBTB32, ZCCHC24, ZEB2, ZFPM1, ZNF296, ZNF366, ZNF385A, ZSCAN2

Column: 142285_2_supp_353743_ptp2hy.xlsx-NFkB-Gene
Caption: Table S5
Genes (222): ABHD8, ACAN, ACTN1, ADGRB2, AGPAT1, ALG6, AP1S2, APPL1, ARHGAP44, ARHGAP5, ARHGAP8, ARPC2, ASCL3, ASH1L, ATP1B1, AZIN1, BCKDK, BCL3, BCL6B, BDNF, BFSP1, BIRC3, BMF, BMP2K, BNC2, C1QL1, CALCOCO1, CBX2, CCDC107, CCL5, CCN2, CD40, CD83, CDC14A, CDK6, CFAP69, CHD6, COL11A2, COL16A1, CPD, CREB1, CTAGE4, CXCL10, CXCL11, CXCL16, CXCL2, CXCL5, CXCL6, CXCL9, CXCR5, CYB5A, CYLD, DAP3, DCLK1, DDR1, EBI3, EDN2, EHF, EIF5A, ENO3, ERN1, ETV6, FAM117A, FBXL12, FGF1, FGF17, FLRT1, FOXJ2, FOXS1, FUT7, G3BP1, GADD45B, GATA4, GDPD5, GEN1, GGNBP2, GNAO1, GNB1, GNG4, GPBP1, GPHN, GREM1, GRIN2D, GRK5, HCFC1, HCST, HIVEP1, HOXA11, HOXB9, HSD11B2, HSD3B7, ICAM1, IER5, IFNB1, IL13, IL1A, IL1RN, IL23A, IL27RA, IL2RA, IL4I1, INO80D, IRF1, ITGB4, JAK3, JARID2, KCNN3, KCNS3, KCNT2, KRTAP13-1, KY, LAMA1, LIG1, LIX1L, LRCH1, LTB, MAML2, MAP3K8, MAP4K2, MED1, MMP9, MOB3C, MSC, MSN, MSX1, NFAT5, NFKB2, NFKBIB, NFKBID, NIBAN1, NIPBL, NLK, NOD2, NOL4, NR2F2, NTN1, NUFIP2, OPCML, ORAI1, PAN2, PARP8, PCBP4, PCSK2, PFN1, PLAU, PNKD, PRDM12, PRX, PTMS, RALGDS, RAP2C, RBMS1, RELB, RIMS2, RIN2, RND1, RPS6KA4, RRAS, RSF1, S1PR2, SALL1, SAMSN1, SDC4, SEC14L2, SESN2, SH2B3, SHOX2, SIN3A, SLAMF8, SLC11A2, SLC12A2, SLC44A1, SLC6A12, SMC6, SMOC1, SMPD3, SOBP, SOX10, SP6, SPTB, STAT6, STC2, STON2, SUN2, TAL1, TASL, TCEA2, TIFA, TJAP1, TLX1, TNF, TNFRSF1B, TNFSF15, TNFSF18, TNIP1, TP53, TP63, TRAF4, TRIB2, TRIM47, TSLP, TUBGCP4, UACA, UBD, UBE2D3, UBE2H, UBE2I, UBE4B, VCAM1, VEZF1, WNT10A, WRAP53, XKR8, ZBTB11, ZBTB5, ZBTB9, ZFP36L2, ZMYND15, ZNF232, ZNF384, ZNF821, ZSCAN29

Column: 142285_2_supp_353745_ptp2hy.xlsx-Immune-Gene
Caption: Table S6
Genes (290): ACIN1, ACVR1B, ACVR2A, AIM2, AKT1, ANXA11, APLN, APOA1, APOA2, APOA4, APOBEC3F, APOBEC3G, AQP9, ARHGDIB, ATP6V0A2, BCAR1, BCL10, BCL2, BLNK, BNIP3, BNIP3L, BST1, BST2, C1QBP, C2, C5AR1, CADM1, CALCA, CARTPT, CCL18, CCL19, CCL2, CCL20, CCL21, CCL22, CCL27, CCL4, CCL5, CCR1, CCR2, CCR4, CCR5, CCR6, CCR8, CCR9, CD164, CD1D, CD2, CD22, CD24, CD274, CD276, CD28, CD34, CD3D, CD3E, CD4, CD47, CD7, CD74, CD79A, CD79B, CD83, CD86, CD96, CDC42, CDK6, CEBPB, CEBPG, CFHR1, CHUK, CIITA, CKLF, CLEC7A, CMKLR1, COLEC12, CRTAM, CSF1, CST7, CTLA4, CTSC, CTSE, CTSS, CTSW, CX3CL1, CXCL12, CXCL13, CXCL8, CXCR2, CXCR4, DEFA1, DEFB1, DEFB103A, DEFB118, DEFB4A, DMBT1, DOCK2, DPP4, DPP8, DYRK3, EBI3, ELF4, ELP1, ERAP2, EREG, ETS1, FCGR1A, FCGR2B, FCGR3A, FCGR3B, FCGRT, FCN1, FCN2, FOXO3, FOXP3, FTH1, FYB1, FYN, GBP2, GEM, GLMN, GPI, GPR183, GPR65, GTPBP1, GZMA, HCLS1, HDAC4, HDAC5, HDAC7, HDAC9, HELLS, HRH2, ICOSLG, IFI16, IFI6, IFITM2, IFITM3, IFNK, IGSF6, IK, IKBKG, IL10RB, IL12A, IL12B, IL15, IL16, IL17B, IL18, IL18BP, IL1R2, IL27RA, IL2RA, IL2RG, IL31RA, IL32, IL4, IL4R, IL6, IL6R, IL6ST, IL7, IL7R, INHA, INHBA, INS, IRAG2, IRF8, ITGB2, JAG2, KAT6A, KAT8, KIRREL3, KRT1, LAT, LAT2, LAX1, LCK, LCP2, LDB1, LIG1, LIG3, LILRB2, LST1, LTB4R, LTF, LY75, LY86, LYN, MAFB, MAL, MALT1, MAP3K7, MAP4K1, MAP4K2, MBL2, MBP, MIA3, MLF1, MMP9, MNX1, MR1, MS4A1, MS4A2, MYH9, NCF4, NCK1, NCK2, NCOA6, NFAM1, NFIL3, NHEJ1, NLRC3, NOTCH2, NOTCH4, OPRK1, PAX5, PDCD1, POU2AF1, POU2F2, PRELID1, PREX1, PRG3, PRKRA, PRL, PSMB10, PTAFR, PTGER4, PTPRC, RAB3D, RAG1, RASGRP4, RFX1, RGS1, RPS19, RSAD2, RUNX1, S1PR4, SAA1, SART1, SCG2, SCIN, SECTM1, SEMA3C, SEMA4D, SEMA7A, SFTPD, SIRPG, SIT1, SKAP1, SLA2, SNRK, SOCS5, SOD1, SP2, SPI1, SPINK5, ST6GAL1, SYK, TAPBP, TARBP2, TBX1, TCF12, TCF7, TGFB1, TGFB2, THY1, TLR4, TLR7, TLR8, TNFAIP1, TNFRSF14, TNFRSF4, TNFSF13, TPD52, TRAF2, TRAF6, TREM1, TREM2, TRIM22, UBE2N, VIPR1, VTN, WAS, XBP1, YTHDF2, ZAP70, ZBTB16, ZEB1, ZNF675

Column: 142285_2_supp_353745_ptp2hy.xlsx-Apoptosis-Gene
Caption: Table S6
Genes (320): AATF, ABL1, ACVR1, ACVR1B, ACVR1C, ADAMTSL4, ADORA1, AIFM1, AIFM2, AIFM3, AKT1S1, ALOX12, ALOX15B, ANGPTL4, ANXA1, ANXA4, ANXA5, APAF1, API5, APOE, ARHGDIA, ASNS, AVEN, BABAM2, BAG1, BAG4, BAK1, BARD1, BAX, BBC3, BCAR1, BCL10, BCL2, BCL2A1, BCL2L1, BCL2L10, BCL2L11, BCL2L2, BCL3, BCL6, BCLAF1, BID, BIK, BIRC3, BIRC5, BIRC6, BNIP1, BNIP2, BNIP3, BNIP3L, BOK, BRAF, BRCA1, BTG1, BTK, CADM1, CALR, CARD8, CASP10, CASP3, CASP4, CASP6, CASP8AP2, CASP9, CBX4, CCL2, CD2, CD27, CD28, CD38, CD3G, CD74, CDH13, CDK1, CDK5, CDK5R1, CDKN1A, CDKN1B, CDKN2A, CDKN2C, CDKN2D, CEBPG, CFL1, CFLAR, CHEK2, CIAPIN1, CIDEA, CIDEB, CIDEC, CLCF1, CLN3, COL4A3, CRADD, CRIPTO, CRTAM, CRYAA, CRYAB, CTSB, CUL1, CUL2, CUL3, CUL4A, CUL5, CYCS, DAD1, DAP, DAP3, DAPK1, DAPK2, DAPK3, DAXX, DCC, DDAH2, DEDD, DEDD2, DFFA, DHCR24, DIABLO, DNAJB6, DPF2, DYRK2, EEF1E1, EI24, EIF5A, ERC1, ERCC2, ERCC3, ERCC5, ERN1, ERN2, F2, F2R, FADD, FAS, FASLG, FASTK, FCMR, FOXL2, FOXO1, GCLC, GDNF, GHRL, GLO1, GPX1, GSK3B, GSTP1, HDAC1, HDAC3, HIP1, HIPK3, HMGB1, HSP90B1, HSPA1B, HSPA9, HSPB1, HSPD1, HTATIP2, HTT, IER3, IFI16, IFI6, IFNA2, IFNB1, IFT57, IGF1R, IGFBP3, IKBIP, IKBKG, IL12A, IL12B, IL1A, IL2RB, IL3, IL4, IL6, IL7, INHA, INHBA, IP6K2, JMY, KRT18, LCK, LGALS1, MADD, MAGED1, MALT1, MAP3K10, MAP3K20, MAP3K5, MAPK1, MAPK8, MCL1, MIF, MOAP1, MTCH1, MX1, MYO18A, NAE1, NAIP, NDUFA13, NDUFS3, NF1, NFKB1, NLRC4, NLRP2, NLRP3, NME1, NME2, NME3, NME5, NOL3, NOTCH2, NPM1, NUAK2, NUDT2, NUP62, OPA1, PCBP4, PCSK9, PDCD5, PDCD6, PDCD7, PEA15, PHB1, PIK3R2, PIM1, PLAGL1, PLG, PMAIP1, PML, PPP1R13B, PPP2CA, PPP2R1A, PPT1, PRDX2, PRKCA, PRKCE, PRKCZ, PROC, PROK2, PRUNE2, PSEN1, PTEN, PTH, PTPRC, PYCARD, RASA1, RIPK3, RNF7, RPS3A, RTKN, RTN4, RUNX3, SAP30BP, SCG2, SCIN, SEMA4D, SERPINB2, SERPINB9, SFN, SFRP1, SH3GLB1, SIVA1, SMAD3, SMNDC1, SNCA, SOCS2, SOCS3, SOD1, SON, SPHK1, SST, SSTR3, STAT1, STK17A, STK17B, STK3, STK4, TAX1BP1, TBX3, TBX5, TGFB1, TGFB2, TIA1, TIAL1, TLR2, TMX1, TNF, TNFAIP8, TNFRSF10D, TNFRSF18, TNFRSF25, TNFRSF6B, TNFRSF8, TNFSF10, TNFSF12, TNFSF15, TNFSF18, TNFSF8, TOP2A, TP53, TP53BP2, TP63, TP73, TPD52L1, TPT1, TRADD, TRAF3, TRAF7, TRAIP, TRIAP1, TXNDC5, UNC13B, UTP11, VCP, VEGFA, WRN, XIAP, YWHAZ, ZNF443

Column: 142285_2_supp_353745_ptp2hy.xlsx-Collagen-Gene
Caption: Table S6
Genes (22): COL10A1, COL11A1, COL13A1, COL15A1, COL16A1, COL18A1, COL1A2, COL3A1, COL4A2, COL4A3, COL4A4, COL4A5, COL5A1, COL5A2, COL5A3, COL6A3, COL7A1, COL8A1, COL9A2, COL9A3, LUM, TNXB

Column: 142285_2_supp_353745_ptp2hy.xlsx-ExtraCellularProtein-Gene
Caption: Table S6
Genes (281): ADAMTS13, ADAMTS5, ADAMTS9, ADM, AGRN, AKR1B1, AMH, ANG, ANGPT2, ANGPTL1, ANGPTL2, ANOS1, APCS, APLP1, APOA1, APOA2, APOA5, APOD, APOL1, AREG, ASIP, ATRN, C1QA, C1QB, C2, C5, CALCA, CARTPT, CAV3, CCL13, CCL14, CCL15, CCL2, CCL20, CCL22, CCL4, CCN2, CD248, CD5L, CDH13, CETP, CFH, CFHR1, CFHR3, CFP, CHAD, CHI3L1, CHI3L2, COL10A1, COL11A1, COL13A1, COL15A1, COL16A1, COL18A1, COL1A2, COL3A1, COL4A2, COL4A3, COL4A4, COL4A5, COL5A1, COL5A2, COL5A3, COL6A3, COL7A1, COL8A1, COL9A2, COL9A3, COLQ, COMP, COPA, CP, CPB2, CPN1, CRISP1, CRISP2, CRLF1, CSF3, CTRL, CXCL1, CXCL2, CXCL3, CXCL8, CXCL9, CYTL1, DGCR6, DKK2, DKK3, DMD, DST, EBI3, ECM1, ECM2, EDN1, EFEMP1, EFEMP2, EFNA5, EGFL6, ERBIN, EREG, F2, FAM174C, FBLN1, FBLN2, FBLN5, FBN1, FBN2, FCN3, FGA, FGB, FGF10, FGF12, FGF17, FGF18, FGF2, FGF9, FGFBP1, FGG, FGL1, FGL2, FJX1, FKTN, FLT1, FMOD, FSTL1, FSTL3, FXYD6, GHRL, GNLY, GPC1, GPX3, GREM1, GRP, HABP2, HAPLN1, HBEGF, HDGF, HPX, HTRA1, HYAL1, IDE, IGFALS, IK, IL12A, IL12B, IL13RA2, IL15, IL16, IL1A, IL1B, IL1RN, IL3, IL32, IL4, IL5, IL5RA, IL6, IL9R, INHA, INHBA, INSL4, KDSR, KL, LAMA2, LAMA3, LAMA4, LAMB1, LAMB2, LAMC1, LBP, LCAT, LECT2, LGALS3BP, LGALS7, LGALS8, LIPE, LOXL2, LTBP2, LTBP4, LUM, LYZ, MAGEE1, MATN3, MBL2, MEP1B, MFNG, MGP, MMP10, MMP11, MMP13, MMP2, MMP20, MMP3, MMP7, MMP8, MMP9, MSMB, MUC2, MYOC, NID2, NUCB1, NUCB2, ODAM, OPTC, ORM1, ORM2, OSM, PCSK1N, PCSK2, PCSK5, PCSK9, PI3, PLA2G3, PLA2R1, PLG, POSTN, PRELP, PRR4, PRSS3, PRSS8, PSAP, PTHLH, PTN, PVR, QSOX1, RAB35, RBP4, REN, RNH1, RTN3, SCG2, SCRG1, SCUBE1, SDF2, SECTM1, SEMA3E, SEMA3F, SEMG1, SEMG2, SERPINA1, SFN, SFRP1, SFRP4, SFRP5, SGCA, SGCB, SGCD, SGCE, SGCG, SHH, SLIT1, SLIT3, SMC3, SNTB1, SNTB2, SNTG1, SOD1, SPG7, SPN, SRGN, SSPN, SST, TAC3, TCN2, TFPI2, TGFB1, TGFBI, THBS4, TNFAIP2, TNXB, TPT1, USH2A, UTP11, VCAN, VEGFA, VTN, WFDC12, WFDC2, WNT2B, WNT5A, YARS1

Column: 142285_2_supp_353745_ptp2hy.xlsx-GPCR-Gene
Caption: Table S6
Genes (283): ABCA1, ADCY7, ADCYAP1, ADGRA1, ADORA2B, ADORA3, ADRA1A, ADRA1B, ADRA1D, ADRA2A, ADRA2B, ADRA2C, ADRB1, ADRB2, ADRB3, AGRN, AGRP, AGTR1, AKAP12, AKT1, ANG, APLNR, APOA1, APOC3, APOE, ARHGEF11, AVPR1A, AVPR1B, BCAR1, BDKRB2, BUD31, C3, C3AR1, C5, C5AR1, CALCA, CALCRL, CALM3, CALY, CAP1, CAP2, CASR, CCKAR, CCKBR, CCL17, CCL2, CCL3, CCR1, CCR10, CCR2, CCR3, CCR5, CCR8, CCR9, CCRL2, CD3E, CDK5R1, CHRM3, CHRM4, CHRM5, CMKLR2, CNR1, CORT, CRHR2, CX3CR1, CXCL1, CXCL12, CXCL8, CXCL9, CXCR2, CXCR4, CXCR5, CXCR6, DEFB1, DEFB4A, DRD1, DRD2, DRD3, DRD4, DRD5, ECEL1, EDN2, EDNRA, EDNRB, EGFR, ENPP2, F2RL1, F2RL3, FFAR2, FPR1, FRS2, GABBR1, GABBR2, GABRA1, GABRA3, GABRB2, GABRE, GABRG2, GABRR1, GALR1, GALR2, GALR3, GAP43, GCGR, GHRH, GHRHR, GHRL, GHSR, GIT1, GIT2, GLP1R, GLP2R, GLRA1, GLRB, GNA12, GNA15, GNAI2, GNAI3, GNAQ, GNAS, GNAZ, GNB1, GNB2, GNB3, GNG4, GNG7, GPR12, GPR176, GPR183, GPR19, GPR20, GPR21, GPR25, GPR3, GPR31, GPR34, GPR35, GPR37, GPR39, GPR4, GPR52, GPR55, GPR6, GPR65, GPR68, GPR75, GPRC5C, GPSM2, GRK1, GRK4, GRK5, GRK6, GRM1, GRM2, GRM5, GRM6, GRM7, GRP, HCAR3, HOMER1, HOMER2, HOMER3, HRH1, HRH2, HRH3, HTR1A, HTR1B, HTR1D, HTR1E, HTR2A, HTR2B, HTR4, HTR7, LANCL1, LGR5, LPAR2, LPAR3, LTB4R, LTB4R2, MAS1, MC1R, MC2R, MC3R, MC4R, MC5R, MCHR1, MLNR, MS4A2, MTNR1A, MTNR1B, NF1, NMBR, NMUR1, NMUR2, NPBWR1, NPFF, NPY1R, NPY2R, NPY5R, NTSR1, OPN3, OPRK1, OPRL1, OPRM1, OR10J1, OR1D2, OR1D4, OR1D5, OXGR1, P2RY1, P2RY11, P2RY2, P2RY6, PARD3, PDC, PICK1, PIK3CB, PIK3CG, PLCB2, PLCE1, PLPP1, PREX2, PRKACB, PRKD3, PRLHR, PTAFR, PTGER2, PTGER3, PTGER4, PTGFR, PTGIR, PTH, PTH1R, PTHLH, PTPN6, QRFP, RAMP1, RAPGEF4, RAPGEFL1, RASD1, RGR, RGS1, RGS11, RGS12, RGS14, RGS16, RGS19, RGS2, RGS20, RGS3, RGS4, RGS5, RGS9, RHO, RIC8B, RXFP3, S1PR1, S1PR2, S1PR3, S1PR4, SPHK1, SST, SSTR1, SSTR2, SSTR3, SSTR4, SSTR5, TAAR1, TAAR6, TAAR8, TAAR9, TAC3, TACR1, TACR2, TAS2R1, TBL3, TBXA2R, TRHR, VIP, VIPR1, WASF2, XCR1, XPR1

Column: 142285_2_supp_353745_ptp2hy.xlsx-CellMigration-Gene
Caption: Table S6
Genes (84): ABI2, ABI3, ACVRL1, ALOX15B, AMOT, ANG, ANOS1, ARAP3, BCAR1, CALCA, CCDC88A, CD24, CD2AP, CD34, CDH13, CDK5R1, CKLF, CLIC4, CNTN4, CRIPTO, CX3CL1, CXCL8, CXCR2, DOCK2, EGFR, ENPEP, FEZ1, FEZ2, GDNF, GLI2, GTPBP4, HMGCR, IL12A, IL12B, ITGB1, ITGB1BP1, ITGB2, LAMB1, LAMC1, MDGA1, MIA3, MYH9, NEXN, NF1, NF2, NRDC, NRP1, NRP2, NRTN, NRXN3, OPHN1, PARD6B, PARP9, PLG, PLPP1, PLPP3, PRSS3, PTEN, RTN4, S100A2, S100P, SAA1, SCG2, SEMA3B, SEMA4F, SFTPD, SHH, SHROOM2, SIAH1, SLIT1, SLIT2, SPHK1, SPON2, SYK, TBX5, TGFB2, THBS4, THY1, TNFSF12, TNN, TRIP6, UBB, VCL, VEGFC

Column: 142285_2_supp_353745_ptp2hy.xlsx-Mitochondrion-Gene
Caption: Table S6
Genes (328): AASS, ABAT, ABCB6, ABCB7, ABCB8, ABCE1, ABCF2, ACADM, ACADS, ACADSB, ACADVL, ACAT1, ACO2, ACOT2, ACOT9, ACP6, ADAP2, AFG3L2, AGPAT5, AIFM1, AIFM2, AIFM3, AK3, ALDH4A1, ALDH5A1, AMACR, AMT, ARG2, ASAH2, ATP5F1A, ATP5F1B, ATP5F1C, ATP5F1D, ATP5F1E, ATP5IF1, ATP5MC1, ATP5MC2, ATP5MC3, ATP5PB, ATP5PF, ATP5PO, BAK1, BAX, BBC3, BCAT2, BCKDHA, BCKDHB, BCKDK, BCL2, BCL2L1, BCL2L10, BCS1L, BDH2, BID, BNIP3, BNIP3L, BPHL, CA5B, CAPRIN2, CASP7, CASP8, CASQ1, CAVIN1, CCDC39, CHCHD3, CISD1, CKMT1A, CKMT2, CLN3, CLPX, COQ4, COQ6, COQ7, COX11, COX15, COX18, COX6B2, COX7A1, COXFA4, CPOX, CPS1, CPT1A, CPT1B, CRY1, CS, CYC1, CYCS, D2HGDH, DBT, DECR1, DELE1, DEPP1, DGUOK, DHRS4, DIABLO, DLD, DMGDH, DNAJA3, DNAJC19, DUT, ECHS1, ECI2, ECSIT, ESR2, ETFA, ETFB, FASTKD4, FDX1, FDXR, FH, FIBP, FIS1, FOXRED1, FPGS, FXN, GATB, GATM, GCDH, GCSH, GHITM, GLRX2, GLRX5, GLS2, GLUD1, GOT2, GPX4, GRPEL1, GSTZ1, HADH, HADHB, HAX1, HCCS, HINT2, HMGCS2, HSCB, HSD17B10, HSPA1B, HSPA9, HSPD1, HSPE1, HTRA2, IDH2, IDH3B, IFI6, IMMT, IQCN, ISCU, KARS1, KGD4, L2HGDH, LDHD, LETM1, LONP1, LRPPRC, MAOB, MARS2, MCAT, MCL1, ME3, MECR, METAP1D, MFN2, MIPEP, MMUT, MPV17, MRPL10, MRPL12, MRPL23, MRPL32, MRPL40, MRPL41, MRPL42, MRPL51, MRPL52, MRPL55, MRPS10, MRPS11, MRPS12, MRPS15, MRPS16, MRPS18A, MRPS18C, MRPS21, MRPS22, MRPS24, MRPS28, MRPS31, MRPS35, MSRB2, MSRB3, MSTO1, MTCH1, MTERF1, MTHFD1, MTHFD2, MTIF2, MTIF3, MTRF1, MTX2, MUL1, NAPG, NDUFA1, NDUFA11, NDUFA13, NDUFA2, NDUFA6, NDUFA8, NDUFA9, NDUFAB1, NDUFB6, NDUFS1, NDUFS2, NDUFS3, NDUFS4, NDUFS5, NDUFS7, NDUFS8, NDUFV1, NFS1, NIPSNAP1, NIPSNAP2, NME4, NNT, NR3C1, NT5M, OAT, OGDH, OPA1, OXA1L, OXCT1, OXCT2, OXSM, PC, PCCB, PCK2, PDF, PDHA1, PDK1, PDK3, PDK4, PGS1, PHB1, PHB2, PIN4, PINK1, PITRM1, PMAIP1, PMPCA, POLG, POLG2, POLRMT, PPOX, PRDX5, PRELID1, PSEN1, PTGES2, PTS, RAB11FIP5, RAF1, RHOT1, RHOT2, SARDH, SARS2, SCO1, SCO2, SDHA, SDHAF3, SDHB, SDHC, SDHD, SHMT2, SLC22A4, SLC25A1, SLC25A11, SLC25A12, SLC25A13, SLC25A14, SLC25A15, SLC25A22, SLC25A27, SLC25A3, SLC25A4, SLC25A6, SLC9A6, SMCP, SOD1, SOD2, SPG7, SUCLA2, SUCLG1, SUPV3L1, SURF1, TAMM41, TFAM, TFB2M, THG1L, TIMM10, TIMM13, TIMM17A, TIMM17B, TIMM23, TIMM44, TIMM50, TIMM8B, TIMM9, TIMMDC1, TMEM126A, TMEM143, TMEM186, TOMM22, TOMM34, TP53, TP53AIP1, TRAK1, TRIAP1, TRMU, TRNT1, TSFM, TSPOAP1, TUFM, TXNRD2, UCP3, UQCRB, UQCRC1, UQCRH, VDAC1, VDAC2, VDAC3

Column: 142285_2_supp_353745_ptp2hy.xlsx-DNAreplication-Gene
Caption: Table S6
Genes (97): ABL1, ACHE, ATR, CCDC88A, CDC45, CDC6, CDK2, CDK2AP1, CDKN2D, CDT1, DBF4, DKC1, DUT, ENPP7, EREG, EXO1, FYRD1, GLI1, GLI2, GMNN, GTPBP4, HMGB2, IGF1, IGHMBP2, KAT7, KCTD13, KIN, KRT7, MCM2, MCM3, MCM3AP, MCM5, MCM7, MLH1, MRE11, MSH2, MSH3, MSH5, MSH6, MUTYH, NAE1, NAP1L1, NASP, NBN, NF2, NOL8, NT5M, NUP98, ORC1, ORC2, ORC3, ORC4, ORC5, PMS1, PMS2, POLA1, POLB, POLD1, POLD2, POLD4, POLE, POLE2, POLE3, POLG2, POT1, PRIM1, PRIM2, PTMS, PURA, RAD17, RAD50, RAD51, RAD9A, RBMS1, REPIN1, REV1, REV3L, RFC1, RFC3, RFC4, RNASEH2A, RPA1, RPA2, RPA3, RPAIN, S100A11, SET, TERF2, TERF2IP, TFAM, TINF2, TIPIN, TP73, TSPYL2, TYMP, UPF1, WRNIP1
